Paper: PMC8563990
Gene lists read by software from the paper's tables and supplementary files (Rummagene). Names were converted to human gene symbols, whatever the organism studied; row order is not kept.

Column: 41598_2021_962_MOESM2_ESM.docx-0-Gene
Caption: Supplementary Information 2
Genes (6): ALAS2, KIR2DL4, KRT1, KRT5, TRIP12, USP9X

Column: 41598_2021_962_MOESM1_ESM.docx-0-Gene
Caption: Supplementary Information 1
Genes (15): ANK2, CLCNKA, COX10, KCND3, KCNE1, KCNJ5, KCNQ1, MARS2, MYH7, NDUFA12, POLG2, SARS2, SDHAF2, SLC12A3, TSFM

Column: 41598_2021_Article_962.nxml--Case
Caption: A total of 12 de novo variants in 10 genes, **4**  Results of de novo, homozygous, compound heterozygous, and hemizygous variants12ZFHX3CD209CCKBRRGMADOCK63PRKDC4OBSCN5KIR2DL46KMT5A7PIEZO2HCCSPHKA1
Genes (12): CCKBR, CD209, DOCK6, HCCS, KIR2DL4, KMT5A, OBSCN, PHKA1, PIEZO2, PRKDC, RGMA, ZFHX3
